Gene lists read by software from the paper's tables and supplementary files (Rummagene). Names were converted to human gene symbols, whatever the organism studied; row order is not kept.

Genes (11): UBE2I, CDK1, HSPA9, MUL1, PIAS1, SUMO1, STAT3, MMP2, SUZ12, GAPDH, EZH2
Column: ijbsv20p3986s1.pdf-1-Protein

Genes (5): SUZ12, MUL1, TOMM20, HSPA9, EZH2
Column: ijbsv20p3986s1.pdf-3-GFP

Genes (7): MMP2, TWIST1, MUL1, MMP9, HSPA9, GAPDH, CDK1
Column: ijbsv20p3986s1.pdf-4-Primer_Name

Paper: PMC11302872
